Source: Rummagene, which extracts columns of genes from supplementary tables. Genes are given as human symbols even where the study used another organism, and not in the table's order.

Genes (11): COL18A1, COL3A1, COL6A2, COL8A2, COMP, EFEMP2, EMILIN1, FBLN2, FN1, MFAP5, WNT2
Column: fonc-10-570340.nxml--Molecular_function
Caption: These genes were significantly upregulated in the high pathologic stage and lymph node metastasis (**Table 1**)  Summary of differentially expressed genes associated with extracellular matrix structural constituent (GO:0005201) and showed positive associations to cancer invasiveness and metastasis in the transcriptome of urothelial carcinoma of urinary bladder (GSE31684)FBLN2EMILIN1WNT2COMPCOL18A1COL6A2EFEMP2MFAP5FN1COL3A1COL8A2

Genes (188): ACOT13, ADORA2B, AGK, AIG1, AIMP1, ALDOA, ALG13, ALKBH2, ANAPC7, AP1AR, ATG4D, ATP23, ATP2B1, ATP5ME, ATP5PD, ATXN7L3, BAIAP2L1, CA9, CASP8, CCAR1, CCNT2, CEP44, CMAS, COASY, COQ3, CORO2A, COX6A1, COX7A2, COX7B, COX7C, CPOX, CYP2R1, CYP4F3, DCUN1D4, DDX39B, DNAJC19, DUS1L, DUSP6, DVL1, EBPL, EFNB1, EIF2B5, ELOF1, ENOSF1, ESCO1, ESM1, ESRRA, ETV4, EXOSC8, EXOSC9, FAM162A, FBXL19, GALNT14, GAPDH, GCLC, GEMIN7, GPI, GSS, GSTO2, GSTP1, GTPBP3, H2AZ1, HAPLN1, HGS, HINT1, HRAS, ID1, ILF3, INPP5E, KAT2A, KATNBL1, KEAP1, KHDC4, KLF5, KLHL17, KRTCAP3, LBHD1, LETM1, LMNTD2, LPIN3, MAP7, MARS2, METAP1, METTL5, MIX23, MLX, MRI1, MRPL12, MRPL14, MRPL17, MRPL22, MRPL32, MRPL38, MRPL57, MRPL58, MRPS15, MRPS22, MRRF, MTIF3, MTRF1, MTX2, MZT1, NAA25, NACC1, NAPG, NDUFA1, NDUFA12, NDUFA7, NDUFA8, NDUFB4, NDUFV2, NECTIN1, NFATC2IP, NHSL3, NIT2, NME1, NME2, NOP2, NR2C1, OXSM, PA2G4, PAICS, PAM16, PCGF3, PFDN6, PHRF1, PIGL, POLG2, POLR1C, POLR1D, POLR2H, PPAN, PPIP5K1, PRDX2, PSMG2, PTRH2, QTRT1, RAB26, RASSF7, RELCH, RFXANK, RGS17, RNF126, RNF7, RPL24, RPL34, RPP21, RPP25L, RUVBL2, SLC25A10, SLC6A8, SLITRK6, SMARCAD1, SOX15, SPATA6L, SPDYA, SRPK1, SRSF1, SSBP1, SSH3, STON2, STXBP2, SUDS3, SUMO2, TCERG1, THOC7, TMCO6, TMEM161B, TMEM41B, TRAPPC2B, TRIM7, TRMT1, TRMT10C, TUBB4B, TXNL1, TYSND1, UBA6, UBL5, UQCC2, UQCRQ, VCF1, VDAC1, VEGFA, VPS29, WDR90, ZBED4, ZDHHC13, ZNF207
Column: Table_2.XLSX-Molecules-Symbol
Caption: The selection criteria of the differentially expressed genes included the top **2**  IPA. Top 200 most significant negatively correlated genes to FBLN2 expression in bladder cancer  Click here for additional data file

Genes (189): ACOT13, ADORA2B, AGK, AIG1, AIMP1, ALDOA, ALG13, ALKBH2, ANAPC7, AP1AR, ATG4D, ATP23, ATP2B1, ATP5ME, ATP5PD, ATXN7L3, BAIAP2L1, CA9, CASP8, CCAR1, CCNT2, CEP44, CMAS, COASY, COQ3, CORO2A, COX6A1, COX7A2, COX7B, COX7C, CPOX, CYP2R1, CYP4F3, DAZ1, DCUN1D4, DDX39B, DNAJC19, DUS1L, DUSP6, DVL1, EBPL, EFNB1, EIF2B5, ELOF1, ENOSF1, ESCO1, ESM1, ESRRA, ETV4, EXOSC8, EXOSC9, FAM162A, FBXL19, GALNT14, GAPDH, GCLC, GEMIN7, GPI, GSS, GSTO2, GSTP1, GTPBP3, H2AZ1, HAPLN1, HGS, HINT1, HRAS, ID1, ILF3, INPP5E, KAT2A, KATNBL1, KEAP1, KHDC4, KLF5, KLHL17, KRTCAP3, LBHD1, LETM1, LMNTD2, LPIN3, MAP7, MARS2, METAP1, METTL5, MIX23, MLX, MRI1, MRPL12, MRPL14, MRPL17, MRPL22, MRPL32, MRPL38, MRPL57, MRPL58, MRPS15, MRPS22, MRRF, MTIF3, MTRF1, MTX2, MZT1, NAA25, NACC1, NAPG, NDUFA1, NDUFA12, NDUFA7, NDUFA8, NDUFB4, NDUFV2, NECTIN1, NFATC2IP, NHSL3, NIT2, NME1, NME2, NOP2, NR2C1, OXSM, PA2G4, PAICS, PAM16, PCGF3, PFDN6, PHRF1, PIGL, POLG2, POLR1C, POLR1D, POLR2H, PPAN, PPIP5K1, PRDX2, PSMG2, PTRH2, QTRT1, RAB26, RASSF7, RELCH, RFXANK, RGS17, RNF126, RNF7, RPL24, RPL34, RPP21, RPP25L, RUVBL2, SLC25A10, SLC6A8, SLITRK6, SMARCAD1, SOX15, SPATA6L, SPDYA, SRPK1, SRSF1, SSBP1, SSH3, STON2, STXBP2, SUDS3, SUMO2, TCERG1, THOC7, TMCO6, TMEM161B, TMEM41B, TRAPPC2B, TRIM7, TRMT1, TRMT10C, TUBB4B, TXNL1, TYSND1, UBA6, UBL5, UQCC2, UQCRQ, VCF1, VDAC1, VEGFA, VPS29, WDR90, ZBED4, ZDHHC13, ZNF207
Column: Table_2.XLSX-Molecules-Gene_Symbol_-_human_HUGO_HGNC_Entrez_Gene

Genes (512): ABCB4, ABLIM1, ABLIM2, ABLIM3, ABRA, ACVR1, ACVRL1, ADA, ADAM12, ADAM17, ADAMTS12, ADAMTS5, ADAR, ADCYAP1, ADGRG1, ADRA1A, ADRA1B, ADRA1D, AGER, AGPAT1, AGT, AGXT, AHCY, AHR, AIF1, AKT1, ALDH1A2, ALOX15, ANGPT2, AP2B1, APOC3, APOE, APP, AR, ARHGAP31, ARID5B, ARNT2, BAMBI, BCL6, BEX2, BGN, BHLHE22, BIRC5, BMP1, BMP2, BMP4, BMP7, BMX, BRD2, BRD4, BTBD7, C3AR1, C5AR1, C9, CALR, CAT, CCL2, CCL20, CCN1, CCN2, CCN3, CCNA1, CCND1, CCR1, CCR2, CD44, CD47, CD81, CD93, CDH4, CDO1, CEBPA, CEBPB, CEBPZ, CHADL, CHD4, CHI3L1, CHUK, CIITA, CIP2A, CITED1, CLCN3, CLDN1, CLEC4G, CMA1, CNR1, COL11A1, COL18A1, COL1A1, COL2A1, COL4A3, COL9A1, COLGALT1, COLQ, COX4I1, CPXM1, CR1L, CREB1, CREB3L1, CTBP1, CTF1, CTNNB1, CTSG, CUL3, CXCL8, CYBB, CYTL1, DCN, DDIT3, DDR1, DDR2, DEF6, DERL1, DKK1, DLX5, DMD, DMPK, DNAH8, DNM2, DNMT1, DNMT3B, DPAGT1, DPP4, DSP, DSPP, EBF2, EDN1, EDNRA, EGF, EGFL7, EGFR, EGR3, EIF2B5, EIF3E, ENTPD5, EOMES, EPHA4, ERBB2, ERBB3, ERBB4, ESR2, ESRP2, EXOC7, EZH2, EZR, F10, F2, F2R, FAM3B, FAS, FBLN2, FBN1, FECH, FGF1, FGF16, FGF2, FGF21, FGF5, FGFR1, FGFR2, FGFR3, FHIT, FMOD, FN1, FOS, FOXA2, FOXF1, FOXM1, FOXO1, FSCN1, FZD8, GADD45B, GATA4, GATA6, GDF2, GDF9, GIT1, GLI1, GLIS2, GLS, GNA12, GNA15, GPER1, GPR4, GREB1, H1-4, HAND2, HDAC2, HDAC6, HDGF, HEY1, HGF, HMGA1, HMOX1, HNF1B, HOXA5, HOXB8, HOXC6, HOXC8, HOXD3, HPGDS, HRAS, HSF1, HSPG2, HTATIP2, HTT, IBSP, ICMT, IFNB1, IFRD1, IFT20, IGF1, IGF2BP1, IGF2R, IGFALS, IGFBP2, IGFBP3, IGFBP5, IHH, IKBKB, IKBKG, IL10RA, IL11, IL11RA, IL13, IL17A, IL1A, IL1B, IL4, IL6, IL6R, INHA, INSR, IRS1, IRX1, ITGA1, ITGA2, ITGA5, ITGAV, ITGB1, ITGB3, ITGB5, ITGB6, ITGBL1, ITPRID2, JAG1, JUN, JUNB, KDM1A, KEAP1, KIF3A, KLF11, KLF4, KNG1, KRAS, KRT5, L1CAM, LAMC2, LDLR, LEPROT, LEPROTL1, LGALS3, LHX2, LIN28A, LIPE, LMNA, LMNB1, LOX, LPXN, LRP1, LTBP4, MAFB, MAP2K1, MAP2K3, MAP2K6, MAP3K3, MAP3K4, MAPK1, MAPK14, MARCHF5, MB, MBD5, MECOM, MED28, MEF2C, MEF2D, MEOX2, MESP1, MESP2, MET, MEX3C, MKX, MMP7, MPO, MRTFB, MSX2, MTPN, MYC, MYCN, MYOC, MYOCD, NACA, NCF2, NCOA3, NEUROG1, NFAT5, NFATC1, NFATC4, NFIX, NFKBIA, NFYA, NFYB, NFYC, NOCT, NOS3, NOTCH1, NOTCH3, NPAS3, NPPB, NPR1, NR4A1, NR4A2, NR4A3, NREP, NT5E, NXF3, OLFM2, OSM, OSR2, P2RY6, PARP1, PARPBP, PBX1, PDGFB, PDGFC, PFN1, PGR, PHGDH, PIEZO1, PIK3CA, PIK3R1, PKD1, PKIA, PLA2G5, PLG, POU2F2, PPARGC1A, PPBP, PPP1R18, PRKAA1, PRKACA, PRKCD, PRKCZ, PRKG1, PRL, PRR5, PSMB11, PTEN, PTH, PTH1R, PTHLH, PTK2, PTN, PTP4A1, PTPN3, PTPN9, PTS, QKI, RALBP1, RAPGEF4, RASSF1, RASSF8, RCE1, RCOR1, RELA, RETNLB, RFX1, RFX5, RFXANK, RHOA, RIMS2, ROCK1, RUNX2, RUNX3, RXRB, RYR2, S100A14, S100A4, S100A8, S100A9, S1PR1, S1PR3, SAA1, SAV1, SCX, SEMA3F, SEMA7A, SETD2, SFRP2, SGCB, SGCG, SGTA, SHH, SIM1, SIM2, SIN3A, SIRT1, SIX5, SKIL, SLC20A2, SLC6A4, SMAD1, SMAD2, SMAD3, SMAD7, SMARCA4, SMARCB1, SMARCD3, SMO, SMPD3, SMPX, SNAI1, SNAP23, SOD1, SOX10, SOX13, SOX2, SOX9, SP1, SP3, SPARC, SPDEF, SPIN1, SPINDOC, SPOCK1, SPR, SPRY1, SPRY4, SPTLC2, SRC, SRF, STAT3, STAT6, STK11, SUCO, SULF2, TAF4, TBX5, TBXT, TEAD1, TEAD2, TEAD3, TEAD4, TFRC, TGFB1, TGFB2, TGFB3, TGFBR1, TGFBR2, THBS1, THBS4, THRB, TIMP1, TIMP2, TIMP4, TMBIM1, TMPO, TNF, TNFRSF11A, TNFRSF11B, TNFRSF6B, TP53, TP63, TP73, TPH2, TPM3, TRAF3IP2, TRAM2, TRAP1, TSC2, TSHZ3, TWIST1, TWIST2, USP20, VAMP3, VAV3, VCAN, VEGFA, VGLL3, VHL, VTN, WBP2, WNT1, WNT3, WNT3A, WNT5B, WWOX, WWTR1, XDH, YBX1, ZEB1, ZNF100, ZNF24, ZNF254, ZNF429, ZNF43, ZNF431, ZNF528, ZNF665, ZNF708, ZNF85, ZNF91
Column: Table_1.XLSX-Upstream_Regulator-Upstream_Regulator
Caption: in TCGA BLCA. Detailed information on the 400 differentially expressed genes is provided in **Supplementary Tables 1**  IPA. Top 200 most significant positively correlated genes to FBLN2 expression in bladder cancer  Click here for additional data file

Genes (194): ADAM12, ADAMTS10, ADAMTS12, ADAMTS16, ADAMTS2, ADGRA2, ADORA1, AEBP1, ALPK2, AMPH, ANGPTL2, ANTXR1, ANXA6, AOX1, ASPN, BGN, BNC2, C1QTNF1, CADM3, CCDC80, CCN4, CDH11, CHI3L1, CHRD, CHRDL2, CLEC11A, CLIP3, COL10A1, COL14A1, COL16A1, COL1A1, COL1A2, COL3A1, COL5A1, COL5A2, COL6A1, COL6A2, COL6A3, COL8A1, COL8A2, COLEC12, COMP, CPVL, CPXM1, CPXM2, CR1, CRISPLD2, CSDC2, CSMD2, CTHRC1, CTSK, CYP27A1, CYS1, DACT1, DACT3, DCN, DDR2, DKK2, DOK5, DPT, ECM2, EMILIN1, EPYC, FAIM2, FAM180A, FAM20A, FAM20C, FBLN5, FBN1, FBXL7, FCRL5, FGF7, FGFR1, FIBIN, FILIP1L, FMOD, FNDC1, GAS1, GAS7, GASK1B, GEM, GGT5, GLI2, GLIS2, GLT8D2, GPC6, GREM1, GXYLT2, GYPC, HEPH, HIC1, HSD17B6, HSPA12B, HSPB2, HSPB7, HTR2A, HTRA3, IGDCC4, IGF1, ISLR, ITGA11, KIAA1755, LAMA2, LMCD1, LPAR4, LRRC15, LRRC32, LUM, MFAP4, MFRP, MMP2, MMP23B, MRAS, MRGPRF, MXRA5, MXRA8, MYL9, MYLK, NAP1L3, NEGR1, NTM, NTNG2, OGN, OLFML1, OLFML2B, OLFML3, OMD, P4HA3, PCBP3, PCOLCE, PDGFRB, PDGFRL, PDLIM3, PDZRN3, PDZRN4, PLA2G5, PLEKHO2, PLPP4, PLPP7, PLXNC1, PNMA8B, PNOC, PODN, PODNL1, POSTN, PPFIA2, PRELP, PRRX1, PRRX2, PTGDS, PTGFR, RAB3IL1, RARRES2, RCN3, RIMBP2, RSPO1, RSPO3, RUNX1T1, SCARF2, SERPINF1, SFRP2, SFRP4, SGCD, SMOC2, SNED1, SOD3, SPARC, SPON1, SSC5D, ST6GAL2, ST6GALNAC5, SULF1, SYNDIG1, TAGLN, TCEAL7, TGFB3, THBS2, THY1, TIMP2, TMEM119, TMEM176A, TMEM176B, TNFSF4, TSPAN18, TWIST2, UNC5C, VCAM1, VCAN, WNT2, XPNPEP2, ZCCHC24, ZEB2, ZFPM2, ZNF521
Column: Table_1.XLSX-Molecules-Symbol

Genes (196): ADAM12, ADAMTS10, ADAMTS12, ADAMTS16, ADAMTS2, ADGRA2, ADORA1, AEBP1, ALPK2, AMPH, ANGPTL2, ANTXR1, ANXA6, AOX1, ASPN, BGN, BNC2, C1QTNF1, C4A, CADM3, CCDC80, CCN4, CDH11, CHI3L1, CHRD, CHRDL2, CLEC11A, CLIP3, COL10A1, COL14A1, COL16A1, COL1A1, COL1A2, COL3A1, COL5A1, COL5A2, COL6A1, COL6A2, COL6A3, COL8A1, COL8A2, COLEC12, COMP, CPVL, CPXM1, CPXM2, CR1, CRISPLD2, CSDC2, CSMD2, CTHRC1, CTSK, CYP27A1, CYS1, DACT1, DACT3, DCN, DDR2, DKK2, DOK5, DPT, ECM2, EMILIN1, EPYC, FAIM2, FAM180A, FAM20A, FAM20C, FBLN5, FBN1, FBXL7, FCRL5, FGF7, FGFR1, FIBIN, FILIP1L, FMOD, FNDC1, GAS1, GAS7, GASK1B, GEM, GGT5, GLI2, GLIS2, GLT8D2, GPC6, GREM1, GXYLT2, GYPC, HEPH, HIC1, HSD17B6, HSPA12B, HSPB2, HSPB7, HTR2A, HTRA3, IGDCC4, IGF1, ISLR, ITGA11, KIAA1755, LAMA2, LMCD1, LPAR4, LRRC15, LRRC32, LUM, MFAP4, MFRP, MMP2, MMP23B, MRAS, MRGPRF, MXRA5, MXRA8, MYL9, MYLK, NAP1L3, NEGR1, NTM, NTNG2, OGN, OLFML1, OLFML2B, OLFML3, OMD, P4HA3, PCBP3, PCOLCE, PDGFRB, PDGFRL, PDLIM3, PDZRN3, PDZRN4, PLA2G5, PLEKHO2, PLPP4, PLPP7, PLXNC1, PNMA8B, PNOC, PODN, PODNL1, POSTN, PPFIA2, PRELP, PRRX1, PRRX2, PTGDS, PTGFR, RAB3IL1, RARRES2, RCN3, RFLNA, RIMBP2, RSPO1, RSPO3, RUNX1T1, SCARF2, SERPINF1, SFRP2, SFRP4, SGCD, SMOC2, SNED1, SOD3, SPARC, SPON1, SSC5D, ST6GAL2, ST6GALNAC5, SULF1, SYNDIG1, TAGLN, TCEAL7, TGFB3, THBS2, THY1, TIMP2, TMEM119, TMEM176A, TMEM176B, TNFSF4, TSPAN18, TWIST2, UNC5C, VCAM1, VCAN, WNT2, XPNPEP2, ZCCHC24, ZEB2, ZFPM2, ZNF521
Column: Table_1.XLSX-Molecules-Gene_Symbol_-_human_HUGO_HGNC_Entrez_Gene

Paper: PMC7659889
